Paper: PMC6095597
Gene lists read by software from the paper's tables and supplementary files (Rummagene). Names were converted to human gene symbols, whatever the organism studied; row order is not kept.

Column: pone.0202508.s002.docx-2-No
Caption: delivery were obtained by interviewing the women after delivery using a structured interview questionnaire (**S2 Appendix**)  Exit interview of women and family members.(DOCX)  Click here for additional data file
Genes (8): C5, C4A, C7, C2, C6, C12orf57, C9, C3

Column: pone.0202508.s002.docx-3-No
Genes (6): CENPX, MAB21L3, DIO3, ACKR2, DIO2, UBA7

Column: pone.0202508.s002.docx-5-No
Genes (6): ATP5PF, F3, F8, F5, F7, F2
